Paper: PMC4143635
Source: Rummagene, which extracts columns of genes from supplementary tables. Genes are given as human symbols even where the study used another organism, and not in the table's order.

Column: 1753-6561-8-S1-S53.pdf-2-Gene
Genes (21): SUMF1 ABTB1 SENP5 ARHGEF3 SEMA3F FBLN2 SCAP ZBTB38 PAK2 MAP4 HACD2 PPP2R3A TFDP2 PDCD6IP BTD FLNB TUSC2 DNASE1L3 CXCR6 NMNAT3 B4GALT4
